Paper: PMC11338871
Gene lists read by software from the paper's tables and supplementary files (Rummagene). Names were converted to human gene symbols, whatever the organism studied; row order is not kept.

Column: fphar-15-1446536.nxml-TABLE_2-Disease
Genes (9): AMER1 AXIN2 DVL1 LGR4 ROR2 WNT1 WNT10A WNT10B WNT16
